Source: Rummagene, which extracts columns of genes from supplementary tables. Genes are given as human symbols even where the study used another organism, and not in the table's order.

Genes (48): MAP1A, IL1B, TAL1, SLC45A3, SERPING1, HEMGN, CPA3, TSC22D1, MMRN1, FCER1A, TPSAB1, ANGPT1, EREG, DYTN, ZNF385D, GCSAML, KRT8, DIPK1B, HBD, MEIS1, PRG2, MS4A2, SOX4, GATA1, GATA2, HDC, MGLL, H1-0, GFI1B, TRIM58, PBX1, SMIM24, PRSS57, MPL, INKA1, MYCT1, TPSB2, RHEX, CD34, EGFL7, PRSS2, TFPI, CNRIP1, MSRB3, HOXA10, PRKG1, CYTL1, SEPTIN5
Column: ADVS-11-2400544-s001.xlsx-HSC-gene

Genes (47): TP53INP1, HDC, C5AR2, NFE2, TAL1, CLC, ITGB8, IL33R, CACNG6, CD9, AKAP12, CPA3, GATA2, ENPP3, CA8, RHEX, PTGER3, CR1, TCN1, ITGA2B, IL4, TMEM164, CCR3, GCSAML, MMP25, CD200R1L, DUSP6, ADGRG3, SLC24A3, CSF2RB, CAV2, IL5RA, CFD, MS4A3, FCER1A, RGS2, CACNG8, MAF, RUNX1, SLC45A3, TRPM6, IL3RA, SLC18A2, MS4A2, OSM, TTLL7, HRH4
Column: ADVS-11-2400544-s001.xlsx-MEP-gene

Genes (49): TSHZ2, NELL2, BCL2, PIM2, IL7R, LDLRAP1, LTB, TC2N, CD27, MAL, MYC, TRABD2A, CD4, RCAN3, BACH2, CD3D, ID3, PDE3B, TCF7, SERINC5, SESN3, BEX3, LRRN3, STMN1, INPP4B, TRAT1, ABLIM1, CD40LG, CCR7, ACTN1, MAML2, CD28, CD3G, ARMH1, GPR183, MARCKSL1, IL6ST, TMIGD2, CD7, SLC40A1, BCL11B, LEF1, ITK, AQP3, SELL, CD5, RGCC, CAMK4, TXK
Column: ADVS-11-2400544-s001.xlsx-CD4Tnaive-gene

Genes (49): MYC, LTB, TRAT1, BEX3, GPR183, RGCC, CD5, IL32, LIMS1, IL6R, INPP4B, CLDND1, TRABD2A, CD4, NPDC1, PASK, BIRC3, BCL2, KLRB1, AQP3, TCF7, MAF, SERINC5, ARID5B, GATA3, CD40LG, IL7R, TNFRSF4, CD3G, ABLIM1, TC2N, MAL, RCAN3, CD3D, PIM2, LEF1, CD27, CD82, CD28, LDLRAP1, ITK, CAMK4, CISH, TSHZ2, CDC14A, CRIP2, NCOR2, CCR7, BCL11B
Column: ADVS-11-2400544-s001.xlsx-CD4Tcm-gene

Genes (50): F5, BIRC3, CD82, NCOR2, CLDND1, LIMS1, PIM2, RCAN3, HPGD, RTKN2, GPR183, MAL, GBP5, CAMK4, ARID5B, MAST4, ID3, CCR10, TNFRSF4, IL6R, NIBAN1, FUT7, CD3D, RGS1, SLAMF1, FOXP3, PHACTR2, RGCC, GATA3, SELL, TOX, BEX3, LEF1, CCR4, CRIP2, LTB, CD27, AQP3, IKZF2, CTLA4, TIGIT, CD28, CD5, SESN3, IL32, LMNA, TTN, CD3G, CCR6, TNFRSF18
Column: ADVS-11-2400544-s001.xlsx-CD4Treg-gene

Genes (42): SYNE2, RORA, NKG7, PRR5L, C1orf21, FGFBP2, THEMIS, MAF, GNLY, CCL4, PRF1, CD5, TC2N, CD4, IL7R, CD320, PYHIN1, TMEM273, ITGB1, GZMA, CD3G, CCL5, SLAMF1, CX3CR1, TGFBR3, ADRB2, LAIR2, IL32, HOPX, ADGRG1, MXRA7, SAMD3, ID2, GZMH, TBX21, S1PR5, C12orf75, KIF19, CST7, CD3D, KLRG1, CD40LG
Column: ADVS-11-2400544-s001.xlsx-CD4Teff-gene

Genes (48): GSTM2, LTB, DBN1, ARMH1, SELL, PDE3B, PRKAR1B, CD8A, MYC, NT5E, CD8B, ITK, AQP3, CD7, RGCC, PIM2, THEMIS, IL6ST, PDK1, CD3G, BCL11B, BEX3, SERINC5, PASK, KLRK1, RCAN3, TCF7, RUNX2, BCL2, CAMK4, CD3D, MAL, NELL2, BACH2, CCR7, LRRN3, LEF1, TTN, MAML2, ACTN1, STMN1, TRABD2A, ABLIM1, LDLRAP1, CD27, IL7R, TMIGD2, TXK
Column: ADVS-11-2400544-s001.xlsx-CD8Tnaive-gene

Genes (47): CD3D, NPDC1, CD27, CD3G, INPP4B, SERINC5, CAMK4, IL32, LYAR, IL7R, CD7, CD28, KLRC4, CLDND1, TRAT1, SELL, GZMK, LEF1, NELL2, GPR183, PDE3B, PASK, LDLRAP1, LTB, CRIP2, TIGIT, CDC14A, DUSP2, RCAN3, GATA3, BCL11B, CD8A, TC2N, ITM2C, CXCR3, RGCC, TCF7, THEMIS, NCOR2, FXYD2, AQP3, MYC, KLRK1, ITK, CD84, CD8B, CCR7
Column: ADVS-11-2400544-s001.xlsx-CD8Tcm-gene

Genes (46): CCL5, MCOLN2, TNFAIP3, GBP5, LYAR, HLA-DRB1, CLDND1, COTL1, CD84, IL7R, CMC1, NPDC1, LAG3, KLRG1, SAMD3, CD5, SH2D1A, SYNE2, CXCR3, CD3G, INPP4B, TC2N, THEMIS, HLA-DQA1, IL32, DUSP2, CD8A, GZMA, TRAT1, CD28, XCL2, CCL4L2, TIGIT, CXCR6, GZMK, CD8B, EOMES, RGS1, CD27, NCOR2, C12orf75, KLRK1, CD3D, TENT5C, CCL4, CST7
Column: ADVS-11-2400544-s001.xlsx-CD8Trp-gene

Genes (39): SAMD3, CD8B, CCL4L2, XCL2, CXCR3, STOM, CCL4, CTSW, KLRK1, SYNE1, CST7, CCL5, TIGIT, NKG7, PYHIN1, LYAR, C12orf75, NCOR2, THEMIS, CMC1, CD3G, KLRG1, SYNE2, FCRL6, LAG3, CD160, GZMH, MATK, KLRD1, CD3D, CD8A, EOMES, GZMA, CXCR6, SH2D1A, IL32, SLAMF7, GZMK, DUSP2
Column: ADVS-11-2400544-s001.xlsx-CD8Tem-gene

Genes (47): LAG3, THEMIS, GZMA, SYNE1, FCRL6, MATK, PYHIN1, TGFBR3, CD5, C12orf75, CCL4, SAMD3, CTSW, NKG7, PRSS23, HOPX, KLRK1, ADGRG1, CD3D, CD8B, APMAP, TBX21, GZMH, KLRG1, LGALS1, S1PR5, NCOR2, CCL5, C1orf21, PRF1, FGFBP2, CD8A, ITGB1, LYAR, GZMB, CX3CR1, PTMS, ZNF683, KLRD1, CD3G, IL32, SYNE2, GNLY, CST7, CHST12, LAIR2, ID2
Column: ADVS-11-2400544-s001.xlsx-CD8Teff_ZNF683hi-gene

Genes (45): THEMIS, MYBL1, CHST12, PYHIN1, CX3CR1, CD8A, PLEKHF1, CD5, SYNE2, ITK, CD3G, FCGR3A, TBX21, KLRK1, ZEB2, C1orf21, SAMD3, CST7, IL32, ADRB2, NKG7, GZMB, ADGRG1, GZMH, ID2, C12orf75, SPON2, S1PR5, TGFBR3, GZMA, PRSS23, CD8B, SYNE1, ABI3, APMAP, CD3D, KLRD1, KLRG1, ITGB1, FGFBP2, PRF1, FCRL6, LAIR2, CCL5, GNLY
Column: ADVS-11-2400544-s001.xlsx-CD8Teff_ZNF683low-gene

Genes (48): PRSS23, ADGRG1, FCGR3A, SAMD3, KLRF1, CD7, KLRG1, CCL4, TIGIT, CD3D, IKZF2, KLRK1, CEP78, C12orf75, CX3CR1, CST7, PYHIN1, GZMB, TTC38, IL2RB, CTSW, MATK, KLRC3, KLRD1, GZMH, NCR3, APMAP, CD3G, S1PR5, FCRL6, ID2, HOPX, CD8B, TBX21, CCL4L2, KLRC4, FGFBP2, SH2D2A, PRF1, CD8A, SYNE2, IL32, NKG7, CCL5, KLRC2, LYAR, GZMA, GNLY
Column: ADVS-11-2400544-s001.xlsx-NKT-gene

Genes (45): DUSP2, TLE1, TMIGD2, IGFBP4, JAML, ABCB1, CEBPD, COLQ, ALOX5AP, SESN1, SYTL2, DUSP1, IL18RAP, KLRB1, PRDM1, ERN1, CD28, CD40LG, PHACTR2, DBN1, TC2N, MAF, SLAMF1, CCR6, IL7R, MYBL1, LTB, IKZF2, CD8A, NCR3, AQP3, SLC4A10, RUNX2, GZMK, ZBTB16, RORA, MYC, IL18R1, IL32, KLRG1, EOMES, CXCR6, GBP5, HPGD, LYAR
Column: ADVS-11-2400544-s001.xlsx-MAIT-gene

Genes (42): LAG3, CCL5, SYNE2, CD27, NPDC1, IL32, SH2D2A, HPGD, CD7, IL18RAP, CD3G, CCL4, CXCR3, RORA, SYTL2, SH2D1A, DUSP2, GZMK, TC2N, NCR3, KLRC1, ZBTB16, TNFSF14, IL7R, LYAR, TRAT1, NCOR2, CTSW, HOPX, CST7, GZMA, PHACTR2, KLRK1, CXCR6, ERN1, KLRB1, KLRD1, MATK, CD3D, SAMD3, KLRG1, DBN1
Column: ADVS-11-2400544-s001.xlsx-γδTmem-gene

Genes (44): CX3CR1, GZMB, LYAR, CD3D, CD3G, KLRG1, CCL5, SH2D2A, S1PR5, FGFBP2, GZMA, SAMD3, TGFBR3, IL18RAP, SYTL2, ADGRG1, SPON2, HPGD, CST7, DUSP2, KLRC1, RORA, CCL4, HOPX, ADRB2, SYNE2, FEZ1, IL32, NKG7, ZBTB16, LAG3, NCOR2, KLRK1, GZMH, CTSW, KLRB1, CCL4L2, GNLY, KLRD1, PRF1, APMAP, TBX21, MATK, CD300A
Column: ADVS-11-2400544-s001.xlsx-γδTeff-gene

Genes (47): CD7, GZMK, IGFBP4, DUSP2, PTGDR, TXK, AREG, XCL1, RAMP1, SPTSSB, KLRC2, NCAM1, GNLY, KLRC1, KLRB1, ATP8B4, XCL2, CXXC5, NCR1, KIR2DL4, ARK2C, ZMAT4, KLRD1, ITGAX, FUT7, ID2, GSN, MATK, HSH2D, IGFBP7, IL18R1, CMC1, TYROBP, KLRC3, CTSW, FCER1G, IL18RAP, SH2D1B, TNFRSF18, CXCR3, IL2RB, SELL, KLRF1, SOCS1, HOPX, KLRK1, CD300A
Column: ADVS-11-2400544-s001.xlsx-NK_SELL-gene

Genes (49): CST7, CD7, CTSW, DDIT4, S1PR5, ID2, MATK, ADGRG1, APMAP, RHOC, SPON2, KLRB1, NKG7, CEBPD, IGFBP7, TTC38, CCL5, HOPX, NCR3, CD160, AKR1C3, KLRF1, KLRC1, TYROBP, TXK, CCL4, TBX21, SH2D1B, GZMA, CXXC5, CHST2, KLRK1, SH2D2A, FCGR3A, FGFBP2, NCR1, GNLY, CX3CR1, CLIC3, GZMH, KLRD1, PTGDR, PYHIN1, PRSS23, CD300A, GZMB, IL2RB, FCER1G, PRF1
Column: ADVS-11-2400544-s001.xlsx-NK_FCER1G-gene

Genes (48): GNPTAB, CX3CR1, PRF1, ASCL2, S1PR5, C12orf75, CST7, ID2, FCGR3A, CLIC3, GNLY, LAIR2, IL32, TBX21, GZMH, PTGDR, CTSW, KLRC2, DDIT4, SYNGR1, PLEKHF1, APMAP, TYROBP, HOPX, MATK, PYHIN1, RHOC, ADGRG1, KLRD1, KLRC3, GZMB, PRSS23, NKG7, GZMA, FGFBP2, TTC38, KLRB1, CCL4, KLRF1, SPON2, KLRC4, ABI3, FCRL6, KLRK1, NCR3, CCL5, IL2RB, SH2D2A
Column: ADVS-11-2400544-s001.xlsx-NK_KLRC2-gene

Genes (45): STX7, BACH2, PAX5, AFF3, HVCN1, CD79B, SPIB, IRF8, CALHM6, P2RX5, FCRLA, CD72, BCL11A, NCF1, NIBAN3, CYB561A3, VPREB3, EAF2, HLA-DOB, CD40, HLA-DRA, PDLIM1, IL4R, BIRC3, TSPAN13, FCER2, SWAP70, BLNK, BLK, HLA-DQA1, CD22, HLA-DMA, RALGPS2, MS4A1, TCL1A, HLA-DRB5, HLA-DMB, MEF2C, FCRL1, PLPP5, CD79A, HLA-DQB1, LTB, BANK1, CD19
Column: ADVS-11-2400544-s001.xlsx-Bnaive-gene

Genes (46): HLA-DOB, CYB561A3, TNFRSF13B, CD22, HLA-DMB, ADAM28, PDLIM1, BANK1, HLA-DRA, POU2F2, LY86, BLNK, POU2AF1, CD40, MS4A1, SPIB, CD82, SWAP70, HLA-DRB5, NCF1, CD24, MEF2C, VPREB3, IRF8, NIBAN3, CD79A, TCF4, HLA-DMA, BLK, LTB, HVCN1, JCHAIN, HLA-DQA1, FCGR2B, HLA-DQB1, FCRLA, P2RX5, GNG7, RALGPS2, AFF3, CD19, BCL11A, BIRC3, CD79B, SYK, CXXC5
Column: ADVS-11-2400544-s001.xlsx-Bmem-gene

Genes (42): CCNB2, TNFRSF17, ASPM, UBE2C, RASGRP3, EAF2, PLK1, SSPN, CHAD, TK1, COBLL1, MZB1, POU2AF1, TNFRSF13B, DLGAP5, RRM2, BIRC5, TYMS, PCLAF, ITM2C, H3C2, HMMR, TXNDC5, CPNE5, JCHAIN, MKI67, COCH, CD38, PKHD1L1, CCNA2, CDC20, H3C3, H3C8, CCR10, CAV1, IRF4, GLDC, MYBL2, TENT5C, DERL3, DTL, GNG7
Column: ADVS-11-2400544-s001.xlsx-Plasma-gene

Genes (49): FCER1G, SERPINF1, RNF130, MZB1, CYB561A3, ZFAT, GSN, MPEG1, TCF4, SULF2, CST3, DAB2, LRRC26, IL3RA, GRN, TGFBI, IRF8, JCHAIN, PTCRA, PLD4, RNASE6, DNASE1L3, JAML, MAP1A, IRF7, CAPG, CD68, BLNK, CCDC50, ITM2C, STMN1, DERL3, MEF2C, NIBAN3, SPIB, APP, LILRA4, TPM2, TNFRSF21, GAPT, TSPAN13, UGCG, CCDC88A, SCT, PTPRS, CLEC4C, SMPD3, RUNX2, BCL11A
Column: ADVS-11-2400544-s001.xlsx-pDC-gene

Genes (50): TYROBP, RNF130, CST3, LYZ, LRP1, AIF1, VCAN, HCK, TYMP, RAB31, TGFBI, S100A9, S100A12, TNFAIP2, CFD, FCER1G, CSTA, CFP, LGALS3, FCN1, CEBPD, LST1, IFI30, IGSF6, MNDA, CD302, CYBB, GRN, SLC11A1, MPEG1, FGL2, TNFSF13B, SPI1, FPR1, JAML, SERPINA1, S100A8, KCTD12, FCGRT, NCF1, NCF2, LILRB2, CD68, CD36, MS4A6A, FOS, BLVRB, CD14, CPVL, CSF3R
Column: ADVS-11-2400544-s001.xlsx-Mo_S100A8-gene

Genes (47): LYST, AOAH, ZEB2, VMP1, GAB2, LRRK2, IPMK, CREB5, CLEC7A, VCAN, DMXL2, WDFY2, CD36, ATG16L2, CPPED1, LRP1, IRAK3, TNFAIP2, C9orf72, ADGRE2, DAPK1, CSF3R, MCTP1, SLC8A1, PRAM1, LILRB2, NOTCH2, PLXDC2, NAIP, RBM47, CPVL, MS4A6A, FOS, TBC1D8, SLC11A1, FCN1, CLEC12A, IL17RA, JAK2, SAT1, NFKBIZ, CYBB, BACH1, CHN2, TBXAS1, TLR2, JAML
Column: ADVS-11-2400544-s001.xlsx-Mo_CSF3R-gene

Genes (49): ADGRE2, CFP, CST3, CXCL16, FCN1, CYBB, LGALS3, LRRC25, C5AR1, FGL2, SIGLEC10, LILRB1, PILRA, CPPED1, IGSF6, C19orf38, LILRA1, RHOB, SERPINA1, LST1, SLC7A7, FCER1G, SLC11A1, NCF2, CDKN1C, HCK, GPBAR1, LYN, HK3, LILRA5, HMOX1, BCL2A1, FAM110A, LILRB2, IFI30, CALHM6, CFD, CD68, AIF1, SPI1, CSF1R, WARS1, TCF7L2, MS4A7, MAFB, DUSP6, TYMP, PECAM1, TBXAS1
Column: ADVS-11-2400544-s001.xlsx-Mo_FCGR3A-gene

Genes (50): LST1, SPI1, TNFSF13B, CLEC10A, PLBD1, NCF2, HLA-DQA1, FGL2, FOS, JAML, KCTD12, HLA-DMB, RAB32, TGFBI, SYK, CFP, RNF130, CTSZ, MNDA, FCGRT, GSN, HCK, AIF1, RAB31, PAK1, CST3, CPVL, CLEC4A, CTSH, HLA-DQB1, CD33, FCER1G, HLA-DMA, CSTA, CAPG, ALDH2, ZNF385A, CD302, LY86, IGSF6, LGALS3, CCDC88A, IFI30, LGALS2, GRN, BLVRB, LGALS9, TYMP, FCER1A, LYZ
Column: ADVS-11-2400544-s001.xlsx-cDC2-gene

Genes (47): RGS2, TNFRSF10C, FCGR3B, LST1, ACSL1, FOS, P2RY13, MNDA, MMP25, DUSP1, CXCR2, NAMPT, FPR1, C5AR1, SAT1, CSF2RB, MSRB1, AIF1, TYROBP, MXD1, SOD2, CEBPD, CSF3R, NCF1, S100P, AQP9, IGSF6, TREM1, SPI1, S100A9, BASP1, FFAR2, NFE2, CXCR1, S100A8, CMTM2, SERPINA1, NCF2, LYN, CDA, BCL2A1, LRRK2, SEC14L1, SLC25A37, HSPA6, GCA, FCGR2A
Column: ADVS-11-2400544-s001.xlsx-Neu-gene

Genes (49): GRAP2, PGRMC1, MMD, SPARC, NRGN, LMNA, GP9, PDLIM1, TSC22D1, MTURN, MYL9, TRIM58, MPIG6B, GAS2L1, PPBP, GUCY1B1, H2AC6, GP1BB, ACRBP, H3C10, ODC1, PLA2G12A, CLEC1B, ITGB3, MYLK, AKAP19, F13A1, RGS18, PTGS1, CLDN5, CLU, MPP1, BEX3, GNG11, ACTN1, PF4, ESAM, ITGA2B, GMPR, TMEM40, TREML1, LIMS1, PRKAR2B, SEPTIN5, GP1BA, CMTM5, TUBB1, MAP3K7CL, CAVIN2
Column: ADVS-11-2400544-s001.xlsx-PLT-gene

Paper: PMC11497014
